Paper: PMC12320740
Gene lists read by software from the paper's tables and supplementary files (Rummagene). Names were converted to human gene symbols, whatever the organism studied; row order is not kept.

Column: v1.xml-Table_1-Gene
Genes (9): BACH2, CTLA4, DEF6, FOXP3, IKZF1, IL2RA, IL2RB, LRBA, STAT3
